Paper: PMC12669983
Source: Rummagene, which extracts columns of genes from supplementary tables. Genes are given as human symbols even where the study used another organism, and not in the table's order.

Column: fneur-16-1665315.nxml-Table_1-Protein
Genes (10): AMBRA1, BCL2L13, BNIP3, BNIP3L, FKBP8, FTMT, FUNDC1, NLRX1, PHB2, SAMM50
